Paper: PMC5796190
Source: Rummagene, which extracts columns of genes from supplementary tables. Genes are given as human symbols even where the study used another organism, and not in the table's order.

Column: ijms-19-00242.nxml--Gene
Caption: the participants were thus excluded from further analyses (SNPs rs13306296 and rs585197 were excluded, **Table 3**)  Descriptive statistics of the 23 SNP candidatesControls (n = 152) 3RAC1NOX4SOD2SOD3CYBACATSOD1NOX1
Genes (8): CAT CYBA NOX1 NOX4 RAC1 SOD1 SOD2 SOD3
